Source: Rummagene, which extracts columns of genes from supplementary tables. Genes are given as human symbols even where the study used another organism, and not in the table's order.

Genes (9): ETV6 RUNX1 CSF3R KIT JAK3 KRAS ATM ABL1 FLT3
Column: 12863_2022_1037_MOESM2_ESM.docx-2-NRAS
Caption: All pediatric leukemia patients totaling to eleven children between 2 and **1**  Additional file 2

Genes (8): NPM1 BCL10 NOTCH1 JAK2 BCR JAK1 TP53 BIRC3
Column: 12863_2022_1037_MOESM2_ESM.docx-2-NF1
Caption: All pediatric leukemia patients totaling to eleven children between 2 and **1**  Additional file 2

Genes (9): KMT2A ASXL1 KMT2D PAX5 TET2 CREBBP EP300 IKZF2 ARID1A
Column: 12863_2022_1037_MOESM2_ESM.docx-2-CBLB
Caption: All pediatric leukemia patients totaling to eleven children between 2 and **1**  Additional file 2

Genes (9): IDH1 BIRC3 BCL2L11 GNAS BTK CSF1R POT1 MYD88 SETBP1
Column: 12863_2022_1037_MOESM2_ESM.docx-2-CRLF2
Caption: All pediatric leukemia patients totaling to eleven children between 2 and **1**  Additional file 2

Genes (9): DNMT3A PDGFRB WT1 NT5C2 IKZF1 IKZF3 U2AF1 MTOR PDGFRA
Column: 12863_2022_1037_MOESM2_ESM.docx-2-CEBPA
Caption: All pediatric leukemia patients totaling to eleven children between 2 and **1**  Additional file 2

Genes (11): BCL10 SETBP1 MUTYH ATM ASXL1 NOTCH1 KMT2D KIT CBL BCR TET2
Column: 12863_2022_1037_MOESM2_ESM.docx-4-Gene
Caption: All pediatric leukemia patients totaling to eleven children between 2 and **1**  Additional file 2

Genes (6): MUTYH BCL10 BIRC3 ATM PTPN11 TBXT
Column: 12863_2022_Article_1037.nxml--Gene
Caption: Non-synonymous exonic gene variants that are not present in ClinVar are listed in Table **2**  Non-synonymous exonic variants not matched in CIViC and ClinVar with their OMIM phenotype and pathogenicity predictionBCL10ATGBIRC3MUTYHCNOTCH 1PTPN11–ATM

Genes (10): ASXL1 NOTCH1 BCR BIRC3 KIT SETBP1 BCL10 FLT3 MUTYH ATM
Column: 12863_2022_Article_1037.nxml--Sample

Paper: PMC8961913
